Paper: PMC8960770
Source: Rummagene, which extracts columns of genes from supplementary tables. Genes are given as human symbols even where the study used another organism, and not in the table's order.

Column: 41467_2022_29143_MOESM11_ESM.xlsx-Sheet1-Unnamed_8
Caption: We compared gene nominations for the 13**8**  Supplementary Data 8
Genes (49): ABCC2 ABHD3 ACADS ACOT2 AFMID AGXT2 ALDH4A1 ALPL COMT CPS1 CPT1A D2HGDH DBH DEGS1 DPEP1 DPYD FTCD GCKR GLDC GNPTAB HAL HDAC10 HDAC6 HSD17B10 HYKK LACTB LIPC NAALAD2 NAT1 NAT8 OAT OPLAH PCSK9 PRODH PYCR3 PYROXD2 SARDH SEC14L2 SLC10A2 SLC13A1 SLC22A1 SLC25A45 SLC5A10 SLCO1B1 SORD UGT1A1 UGT2B15 UGT3A1 UPB1

Column: 41467_2022_29143_MOESM11_ESM.xlsx-Sheet1-Unnamed_9
Caption: We compared gene nominations for the 13**8**  Supplementary Data 8
Genes (46): ABCC2 ABHD3 ACADS AFMID AGXT2 ALDH4A1 ALPL COMT CPS1 CPT1A D2HGDH DBH DEGS1 DPEP1 DPYD FTCD GCKR GLDC GNPTAB HAL HDAC10 HDAC6 HSD17B10 HYKK LACTB LIPC NAALAD2 NAT2 NAT8 OAT OPLAH PCSK9 PRODH PYCR3 PYROXD2 SARDH SEC14L2 SLC10A2 SLC13A1 SLC22A1 SLC25A45 SLC5A10 SORD UGT1A1 UGT3A1 UPB1

Column: 41467_2022_Article_29143.nxml--Gene
Caption: To determine which of the **2**  Top metabolite genetic association signals at 47 novel variants with MAF>10-fold greater in METSIM than in gnomAD v3.1 non-Finnish Europeans–DPYDDEGS1ABCG5|ABCG8KYNUUnknownSLC23A3GBA3AGANAT16SLC13A1OPLAHOATNAALAD2SLC6A12GNPTABLACTBHYKKNT5CAFMIDCERS4CERS1COMTSEC14L2ADSLTYMPHSD17B10
Genes (24): ADSL AFMID AGA CERS1 CERS4 COMT DEGS1 DPYD GBA3 GNPTAB HSD17B10 HYKK KYNU LACTB NAALAD2 NAT16 NT5C OAT OPLAH SEC14L2 SLC13A1 SLC23A3 SLC6A12 TYMP

Column: 41467_2022_29143_MOESM6_ESM.xlsx-Sheet1-Unnamed_15
Caption: chromosome-metabolite pair with ≥1 association at P < 5.0 × 10−8. Conditional analysis identified 20**3**  Supplementary Data 3
Genes (215): A4GALT ABCA7 ABCC1 ABCC2 ABCC3 ABCG2 ABHD3 ACAD8 ACADM ACADS ACADVL ACMSD ACOX1 ACSF3 ACSM6 ACY1 ACY3 ADSL AFMID AGA AGMAT AGPAT1 AGXT2 AHR AKR1A1 AKR1C4 AKR1D1 ALDH1L1 ALDH4A1 ALDH7A1 ALOX5 ALPL AMPD2 ANGPTL3 ANPEP AOC1 AOX1 AQP10 ARG1 ASPG ASRGL1 ASS1 ATP10D BCO1 CDA CDO1 CERS1 CERS4 CHKA COMT CPS1 CPT1A CPT2 CRAT CRYL1 CYP17A1 CYP1A2 CYP2A6 CYP4A11 CYP4F2 CYP7A1 D2HGDH DBH DDAH1 DEGS1 DHDH DHTKD1 DPEP1 DPYD ECHDC1 ECI1 ECI2 ELOVL2 ENOSF1 ETFA ETFDH F12 FAAH FDX1 FOLH1 FTCD GADL1 GATM GBA3 GCDH GCH1 GCKR GCSH GGH GGT1 GLDC GLS2 GLTPD2 GMPR GMPS GNMT GNPTAB GOT2 GSTZ1 HAL HAO2 HDAC10 HDAC6 HIBCH HPD HSD17B10 HSD3B7 HYKK IVD KMO KYAT1 KYAT3 KYNU L2HGDH LACTB LCT LDHA LDLR LIPC LIPG MBOAT7 MCCC1 MGAM MOCOS MTNR1B NAAA NAALAD2 NADK2 NAT16 NAT2 NAT8 NIT2 NPL NR5A1 NT5C NT5C3A OAT OPLAH PAH PAOX PCCA PCMT1 PCSK9 PHGDH PLA2G10 PM20D2 PNP PPM1K PRODH PSPH PTRH1 PYCR3 PYROXD2 QPCT RBP4 SARDH SAT2 SCARB1 SCD SCD5 SEC14L2 SERPINA6 SERPINA7 SGPP1 SLC10A2 SLC13A1 SLC13A3 SLC16A10 SLC16A9 SLC1A4 SLC22A1 SLC22A16 SLC22A5 SLC23A1 SLC23A2 SLC23A3 SLC25A26 SLC25A45 SLC27A5 SLC28A1 SLC2A9 SLC34A1 SLC51A SLC52A1 SLC5A10 SLC5A6 SLC6A12 SLC6A13 SLC6A19 SLC6A20 SLC7A5 SLC7A6 SLC7A9 SORD SPHK2 SPTLC3 SRD5A2 ST3GAL5 STS SULT2A1 TAT TH TKT TM6SF2 TMEM86B TMLHE TRIB1 TTR TYMP UGT1A1 UGT3A1 UMPS UPB1 UPP1 XPNPEP2

Column: 41467_2022_29143_MOESM7_ESM.xlsx-Sheet1-Unnamed_14
Caption: Index variants explained from 0.7% to 62.0% (median = 1.**4**)  Supplementary Data 4
Genes (37): ACADS ACOT2 ACSF3 AFMID AGXT2 AKR1A1 AKR7A2 ALDH1A2 ALMS1 ASPG BHMT2 BST1 COMT CYP3A7 DNAJC16 DPYD FAAH FADS1 GBA3 GCKR HEATR4 HIBCH HSD17B10 JPT1 NAT8 NUP188 OPLAH PSMA4 PYROXD2 SLC22A2 SLCO1B1 TMEM258 UGT1A4 UGT2B15 UGT3A1 VBP1 ZSCAN25

Column: 41467_2022_29143_MOESM13_ESM.xlsx-Sheet1-Unnamed_16
Caption: and a FinnGen disease trait (“Methods”). We identified 946 colocalizations involving 248 metabolites and **10**  Supplementary Data 10
Genes (54): ABCC2 ABCG2 ABCG8 ABO ALDH4A1 AOC1 APOC1 ATP8B2 ATXN2 BUD13 CD83 CYP11B2 CYP7A1 D2HGDH DARS1 DBH DOCK3 DOCK7 DPEP1 EPHX2 FADS1 FADS2 FEN1 GCKR GLTPD2 HNF1A HYKK LDLR MAU2 MCM6 MTNR1B MYRF NCAN PCSK9 PNPLA3 QPCT SAT2 SEC14L2 SERPINA1 SH2B3 SLC22A1 SLC2A9 SMARCA4 SUGP1 SULT2A1 TIGAR TM6SF2 TMEM258 UGT1A4 UGT1A6 XKR9 YBX2 ZPR1 ZRANB3

Column: 41467_2022_29143_MOESM10_ESM.xlsx-Sheet1-Unnamed_6
Caption: for 1033 association signals with 480 metabolites (Supplementary Fig. 8) and 19 sets of 2–**7**  Supplementary Data 7
Genes (215): A4GALT ABCA7 ABCC1 ABCC2 ABCC3 ABCG2 ABHD3 ACAD8 ACADM ACADS ACADVL ACMSD ACOX1 ACSF3 ACSM6 ACY1 ACY3 ADSL AFMID AGA AGMAT AGPAT1 AGXT2 AHR AKR1A1 AKR1D1 ALDH1L1 ALDH4A1 ALDH7A1 ALOX5 ALPL AMPD2 ANGPTL3 ANPEP AOC1 AOX1 AQP10 ARG1 ASPG ASRGL1 ASS1 ATP10D BCO1 BHMT CDA CDO1 CERS1 CERS4 CHKA COMT CPS1 CPT1A CPT2 CRAT CRYL1 CYP17A1 CYP1A2 CYP2A6 CYP4A11 CYP4F2 CYP7A1 D2HGDH DBH DDAH1 DEGS1 DHDH DHTKD1 DMGDH DPEP1 DPYD ECHDC1 ECI1 ECI2 ELOVL2 ENOSF1 ETFA ETFDH F12 FAAH FDX1 FOLH1 FTCD GADL1 GATM GBA3 GCDH GCH1 GCKR GCSH GGH GGT1 GLDC GLS2 GLTPD2 GMPR GMPS GNMT GNPTAB GOT2 GSTZ1 HAL HAO2 HDAC10 HDAC6 HIBCH HPD HSD17B10 HSD3B7 HYKK IVD KMO KYAT1 KYAT3 KYNU L2HGDH LACTB LCT LDHA LDLR LIPC LIPG MBOAT7 MCCC1 MGAM MOCOS MTNR1B NAAA NAALAD2 NADK2 NAT16 NAT2 NAT8 NIT2 NPL NR5A1 NT5C NT5C3A OAT OPLAH PAH PAOX PCCA PCMT1 PCSK9 PHGDH PLA2G10 PM20D2 PNP PPM1K PRODH PSPH PTRH1 PYCR3 PYROXD2 QPCT RBP4 SARDH SAT2 SCARB1 SCD SCD5 SEC14L2 SERPINA6 SERPINA7 SGPP1 SLC10A2 SLC13A1 SLC13A3 SLC16A10 SLC16A9 SLC1A4 SLC22A1 SLC22A16 SLC23A1 SLC23A2 SLC23A3 SLC25A26 SLC25A45 SLC27A5 SLC28A1 SLC2A9 SLC34A1 SLC51A SLC52A1 SLC5A10 SLC5A6 SLC6A12 SLC6A13 SLC6A19 SLC6A20 SLC7A5 SLC7A6 SLC7A9 SORD SPHK2 SPTLC3 SRD5A2 ST3GAL5 STS SULT2A1 TAT TH TKT TM6SF2 TMEM86B TMLHE TRIB1 TTR TYMP UGT1A1 UGT3A1 UMPS UPB1 UPP1 XPNPEP2

Column: 41467_2022_29143_MOESM8_ESM.xlsx-Sheet1-Unnamed_12
Caption: each index variant and merged overlapping regions associated with the same metabolite, resulting in 1**5**  Supplementary Data 5
Genes (460): A4GALT ABCA7 ABCC1 ABCC2 ABCC3 ABCC4 ABCG2 ABCG8 ABHD3 ABO ACAA2 ACAD11 ACAD8 ACADM ACADS ACADSB ACMSD ACOT2 ACOT4 ACOT7 ACOX1 ACSF3 ACSM1 ACSM2A ACSM2B ACSM3 ACSM5 ACSM6 ACY1 ACY3 ADCK5 ADH1A ADPRM ADSL AFMID AGA AGMAT AGPAT1 AGXT AGXT2 AHR AKR1A1 AKR1B15 AKR1C2 AKR1C4 AKR1D1 AKR7A2 ALDH1A2 ALDH4A1 ALDH7A1 ALMS1 ALPL ANKH ANPEP AOC1 AOX1 AP1S1 APOC1 ARG1 ARHGEF3 ARSA ARSD ARSL ASNS ASPG ASS1 ATIC ATP10D ATP2A1 ATP8B2 ATXN2 BCAT2 BHMT2 BPHL BST1 BTD BUD13 C4orf33 CABP1 CALY CCDC24 CD83 CDA CEP89 CERS4 CHD7 CIMAP1B CNPPD1 COMP COMT CORO1A CPNE3 CPNE5 CPS1 CPT1A CPT1B CPT2 CRYL1 CYP11B2 CYP1A2 CYP2A6 CYP2C18 CYP2C8 CYP2C9 CYP2D6 CYP2D7 CYP3A4 CYP3A43 CYP3A5 CYP3A7 CYP4A11 CYP4F2 CYP4Z1 CYP7A1 D2HGDH DARS1 DBH DBP DCAF4 DCP1A DDAH1 DEGS1 DGCR2 DGLUCY DHTKD1 DHX9 DMGDH DNAH3 DNAJC13 DNAJC16 DNMBP DNPH1 DOC2A DOCK3 DOCK7 DPEP1 DPYD DRC1 DUSP11 ECI1 ELOC ELOVL2 ENOSF1 ENTPD7 EPHX2 ERI1 ETFA ETFDH F12 FAAH FADS1 FADS2 FAM151A FBXL19 FBXL20 FBXL5 FBXL6 FEN1 FMO3 FOLH1 FOXRED2 FTCD FYCO1 GABRB1 GABRR1 GADL1 GATM GBA3 GCDH GCH1 GCKR GCSH GDF1 GFUS GGT1 GLDC GLTPD2 GMPR GNPTAB GOT2 GRAP GREB1L GSDMD GSTT2B GSTT4 GSTZ1 GTF2H1 GTSE1 HAL HAO2 HDAC10 HDAC6 HEATR4 HIBCH HMCN2 HNF1A HPD HPS1 HPS5 HSD17B10 HSD17B12 HSD17B4 HTR3D HYKK IGF2R IGHMBP2 IRAK1 IVD JMJD1C JPT1 KATNA1 KDM5A KIF1C KMO KYAT1 KYAT3 KYNU LACTB LDHD LIPC LRP11 LRP5 LRRC8A LUZP2 LY6H LYPLAL1 LYRM1 MAFA MAGOH MAP3K19 MARCHF8 MAST2 MAU2 MBOAT7 MCCC1 MCM6 MEF2B MEMO1 MGAM MIB1 MIDEAS MINDY2 MLXIPL MOCOS MRI1 MRO MROH1 MSH4 MTCL3 MTERF1 MTG1 MTHFR MTNR1B MYRF NAALAD2 NADK2 NAPRT NASP NAT1 NAT16 NAT2 NAT8 NCAN NHEJ1 NIPAL1 NIT2 NLRC4 NPIPB9 NPL NSUN4 NT5C NT5C3A NTAN1 NUMB NUP188 NUPR1 OAT OCM2 ODF2 OPLAH OR7G1 OTOF P4HA2 PAH PAIP2 PAOX PCCA PCMT1 PCSK9 PCYOX1 PCYT1A PDLIM5 PECR PEX6 PHGDH PHYHD1 PKD1L2 PKD2L1 PKNOX2 PLOD3 PM20D2 PNPLA3 PON1 PPCDC PPID PPM1K PPP6R1 PRMT7 PRODH PRODH2 PSPH PTER PTPA PTPRN PTRH1 PUDP PYCR3 PYROXD2 QPCT R3HDM1 RABEP2 RABGEF1 RBP4 RNASE13 RPS27L RSAD2 SACM1L SARDH SAT2 SCARB1 SCART1 SCD5 SCO2 SEC14L2 SERPINA1 SERPINA6 SERPINA7 SFXN2 SH3GLB2 SIRAL2 SLC10A2 SLC13A1 SLC13A3 SLC16A10 SLC16A9 SLC17A1 SLC17A3 SLC17A4 SLC1A4 SLC22A1 SLC22A16 SLC22A2 SLC22A24 SLC22A3 SLC22A5 SLC22A9 SLC23A1 SLC25A26 SLC25A45 SLC25A48 SLC27A2 SLC27A5 SLC28A1 SLC2A9 SLC34A1 SLC3A1 SLC44A5 SLC51A SLC5A10 SLC67A2 SLC6A1 SLC6A12 SLC6A13 SLC6A19 SLC6A20 SLC7A5 SLC7A6 SLC7A6OS SLC7A9 SLCO1B1 SLCO1B3 SLCO1B3-SLCO1B7 SMARCA4 SMC1A SMLR1 SMPD3 SNRPD1 SORD SPAG7 SPATA2L SPATS2L SPOUT1 SPRYD4 SRD5A2 ST3GAL3 STAMBP SUGP1 SULT1A1 SULT2A1 SYCE3 SYCP2L SYN2 SYNE2 TAOK2 TEN1 THEM4 TIGAR TKT TLCD3B TM6SF2 TMC4 TMEM174 TMEM176B TMEM182 TMEM229B TMEM230 TMEM258 TMEM266 TMEM268 TMEM45B TMEM86B TMPRSS11E TPCN2 TPRX2 TSACC TST TTC33 TTC38 TTPA TTR TUBB2A TUBGCP6 TUFM TXNDC16 UGT1A1 UGT1A4 UGT1A6 UGT2B10 UGT2B15 UGT2B4 UGT3A1 UHRF2 UMPS UNC93A UPB1 UPP1 USP1 VBP1 WWP1 XKR9 YBX2 YIPF4 YJU2B ZC3H3 ZG16 ZNF680 ZNF799 ZPR1 ZRANB3 ZSCAN25
